Paper: PMC10905801
Gene lists read by software from the paper's tables and supplementary files (Rummagene). Names were converted to human gene symbols, whatever the organism studied; row order is not kept.

Column: 13040_2024_Article_359.nxml-Table_3-Model; 13040_2024_359_MOESM6_ESM.docx-2-Target
Genes (7): ABL1 KIT FLT4 CSF1R EGFR KDR FLT1

Column: 13040_2024_Article_359.nxml-Table_3-Model_1; 13040_2024_359_MOESM6_ESM.docx-2-Target_1
Genes (6): TOP2A PDGFRB MCL1 TUBB1 NR1I2 RET
